Source: Rummagene, which extracts columns of genes from supplementary tables. Genes are given as human symbols even where the study used another organism, and not in the table's order.

Genes (50): NUP210, B4GAT1, AUP1, NAE1, PSMD14, BSG, GAPVD1, GLRX3, ETFB, FHOD1, NDC1, ECSIT, CUL3, HLA-B, SIGMAR1, HUWE1, UBR4, ISYNA1, PSMC4, COX4I1, PSMC3, SQSTM1, ACADSB, HLA-A, NUP205, HM13, USP9X, PSMD6, PSMD1, CLNS1A, BIRC6, HADHB, IPO9, GART, TUT1, CXCR4, UBR5, EMC4, ATP2A2, GNAI2, HADHA, PSME3, DNM1L, ORC4, EFNB1, ESYT1, NUP155, AARS1, APMAP, GTF2I
Column: 18_2026_6281_MOESM1_ESM.pdf-0-Gene_names

Genes (59): CYRIB, VPS26A, ATP1B3, PSMD11, SCYL1, BLVRA, COPG1, FDFT1, STIP1, RMDN3, LRPPRC, NPEPPS, CANX, TMX3, PPP6R1, MAVS, GNB1, SLC3A2, MT-CO2, TUBA1C, RAP1GDS1, VPS35, PSMC6, USP14, APRT, STX5, PPP2R1A, ADSL, PRKAR2A, TUBB6, CBS, SPTLC1, NUP160, GHDC, HACL2, SLC25A22, SCO2, STOM, RANBP2, DNAJC13, DSP, RAP1A, PSMD8, COPZ1, ETFA, FAF2, RDH11, PSMD2, SLC30A7, VAPB, UBXN1, SEC24C, BZW1, AHSA1, MCM2, IPO4, GALK1, PSMD13, TFCP2
Column: 18_2026_6281_MOESM1_ESM.pdf-1-Gene_names

Genes (55): PSMC2, PSMB1, GLA, SRM, NUP54, HSPD1, GNB2, CLPX, CYB5R3, ALDH1B1, EIF4G2, CLTC, UBA1, NDUFB10, CDC123, NDUFS1, TOMM22, KPNA3, VPS4B, API5, SHMT2, FKBP4, SDHB, TMED1, ATP1A1, TKT, SRSF5, GALNT2, CKAP4, CDC42EP1, CLCC1, NCAPG, PSMA6, ECI2, PSMB5, USP7, DLST, NDUFS3, FKBP8, PPP6R3, PREB, MSH2, GEMIN4, ECPAS, ELAVL1, YTHDC2, ELP1, SPTLC2, SACM1L, ANKFY1, UBE2M, UQCRC1, ACTR1A, GNAI3, NDUFA12
Column: 18_2026_6281_MOESM1_ESM.pdf-2-Gene_names

Genes (52): TOMM40, PSMD12, CSE1L, LONP1, PAF1, TOMM34, SNX27, PSMC5, PSMC1, PSPC1, KPNB1, DLD, PDCD4, ATXN10, EPHX1, PYCR3, KIF5B, CDK5, UBAC2, POLR1C, MTHFD1, FMO2, XPO1, DNAJB1, ERLIN2, TKFC, CDK4, GTF3C1, LPCAT1, ARPC5L, COPS4, AAMP, CAND1, ATAD1, PTPN1, EIF3J, AGO2, IARS2, PPM1F, CCT8, DIPK2A, EI24, ATP5F1B, SMN1, BZW2, RALA, IPO5, SUCLG2, TUBB4A, TSPYL1, CCT5, SNX6
Column: 18_2026_6281_MOESM1_ESM.pdf-3-Gene_names

Genes (52): PDCD2L, PELO, NIPBL, TSG101, NEK7, OTUB1, YWHAQ, PHGDH, INTS11, YWHAZ, CAD, DDX28, PSME4, GAPDH, TAMM41, AAR2, CSNK1E, ALDH7A1, YWHAE, MED6, HSPH1, CCT6A, CMBL, NCLN, DDB1, YME1L1, RPS27A, PRPF31, STOML2, PDS5A, UQCRC2, PCNA, EXOSC7, SSB, DDOST, DIS3, GMPPA, NUFIP2, LDHB, CCT3, SUGT1, RPN2, ERAL1, RANGAP1, GEMIN2, FASN, PDHB, LIMCH1, GNAS, MLEC, YARS1, CLPTM1L
Column: 18_2026_6281_MOESM1_ESM.pdf-4-Gene_names

Genes (58): SEC13, IRS4, VAT1, TRIP13, PDIA6, OAT, CDC42BPA, YWHAH, ENO1, MAGT1, HAT1, EMC2, UGDH, KPNA4, WDR6, CCT2, DHCR24, TUBB4B, NDUFS2, TRAP1, EIF3I, MSH6, DDX19B, KPNA1, HSP90AA1, TIMM50, EIF5, AP1M1, LDHA, CCT7, VCP, SFXN1, GSTP1, YWHAB, EIF2B2, TFB1M, SUCLA2, CDK1, AAAS, PSMD3, PRPS2, CCT4, NTPCR, TFRC, KPNA6, DYNC1H1, TNRC6A, SSR1, SEC16A, EIF3B, PDHA1, EIF4G1, CHD8, PABPN1, TRIM28, HSP90AB1, TCP1, TUBB2B
Column: 18_2026_6281_MOESM1_ESM.pdf-5-Gene_names

Genes (57): NUDC, PIP4K2A, HERC2, DDX20, ATP5F1A, CTBP2, STK26, PARK7, DSTN, UTP25, NUP50, SRPRB, PRPS1, TUBB, AKAP8, YWHAG, GCN1, FUBP3, HSDL2, MCCC2, NAP1L4, SFXN4, FANCI, PSMD4, NSDHL, PRDX6, TNRC6B, PSMA4, STAU2, ARF4, DMAP1, ARCN1, VDAC3, PKM, EIF3A, PRDX2, AIFM1, DIMT1, TARDBP, EIF3M, EIF4A1, CMSS1, NDUFA10, P4HB, HSP90B1, FARSA, HPF1, DNAJB12, KPNA2, SLC25A13, NAP1L1, SEC61A1, PRPSAP1, SEC23B, CTPS1, XXYLT1, MCM4
Column: 18_2026_6281_MOESM1_ESM.pdf-6-Gene_names

Genes (61): ARID1A, CPNE1, PCBP2, FLOT1, DYNC1LI1, KEAP1, SLC25A6, CHCHD3, AGPS, THUMPD3, DDX27, RNH1, ADAR, CFL1, PLEC, GTF3C5, GFPT1, EIF3F, FLNB, CDC6, CAMK2D, AHCYL1, FASTKD4, POLR2C, ATXN2L, ALDOA, CARM1, GSK3B, PCBP1, UBE2O, LMNB2, TPM4, NDUFV1, FAR1, MYH14, FLOT2, PLS3, EIF3D, MYH9, VDAC1, OSBPL8, NSUN2, EIF3H, STT3A, OCIAD1, NEFM, DDX39A, EIF3G, EEF2, PRRC2C, AMOT, DHCR7, IMMT, ACSL3, SNX5, RAN, CKB, FLNA, THOC5, PRRC2B, DNAJC11
Column: 18_2026_6281_MOESM1_ESM.pdf-7-Gene_names

Genes (55): BAG4, RAE1, FAM120A, THOC3, TRIM21, C1orf35, HSPA5, RAB5C, MTX2, TSLIG3B, ACP1, MYO1C, RAD23B, KHSRP, TLN1, TUFM, BLOC1S5, COPA, HNRNPDL, RBM4, DHRS7B, SERPINH1, MCM7, NONO, STRAP, VDAC2, EIF3L, CDC37, POLR2B, TMEM33, TMOD3, SEC23A, ALDH3A2, EMD, RAI14, PAICS, UPF1, ATAD3B, SRSF6, SPTAN1, DAZAP1, UCHL5, ANXA7, LARS1, SVIL, MPHOSPH10, WTAP, DPM1, SLC27A4, HSD17B12, DBN1, VIM, RPS12, EIF3E, FUS
Column: 18_2026_6281_MOESM1_ESM.pdf-8-Gene_names

Genes (54): SRRT, HNRNPM, DHX9, AIMP1, PPP1R12A, SMC2, UACA, CAPZA1, SKIC8, TRA2A, STXBP3, HACD3, RPS14, DHX36, COPE, PPP1R9B, PGAM5, HSPA8, FLII, MCM3, HOXA5, HCFC1, ABCE1, CHEK1, MYO1D, SAMM50, TIAL1, ATAD3A, EEF1B2, HSPA9, RPS18, PPP2R2A, LARP1, DDX39B, CDC73, SPTBN1, CAPZB, BCAP31, MPRIP, ARPC2, MYO1E, LGALS3BP, ERP44, TMPO, MDN1, DNAJB11, LMO7, SLC16A1, TFG, RAB11B, MYH10, ACTN4, DDX24, IMPDH2
Column: 18_2026_6281_MOESM1_ESM.pdf-9-Gene_names

Genes (56): SETD1A, LMNB1, HNRNPU, RFC5, TOE1, EEF1G, IARS1, PAWR, SAR1B, SF3A1, DNAJC7, TAF15, EPRS1, KDM5A, AIMP2, CORO1C, PPP1CB, DNAJA1, ACTG1, GSN, DNAJA2, TWF1, ANXA11, SMC1A, SMC3, PRDX1, SLIT2, VARS1, MOV10, SLC25A3, RPA1, CAPRIN1, DCD, SLC35E1, PRMT1, RPS5, CEP55, DDX1, SNRPD2, RPS13, BPTF, CPSF1, C2CD5, AHCY, TRIP6, HDAC1, PPP1CC, EWSR1, MCM6, EEF1D, RACK1, SLC25A5, U2AF2, MYO1B, MTCH2, HNRNPH3
Column: 18_2026_6281_MOESM1_ESM.pdf-10-Gene_names

Genes (55): SMARCA5, PRKDC, RO60, NOC4L, TRA2B, RCC2, RPLP1, TIMM44, CAPZA2, MTPAP, CACYBP, TOP2A, HNRNPL, XRN2, ACTR3, MATR3, EIF6, TSLIG3A, EIF3K, SMARCC1, RPN1, MYO6, PRDX4, SMARCA4, DHX30, CNP, HNRNPD, EHD1, SF3B4, RUVBL2, BICRA, PLK1, HNRNPK, HNRNPA2B1, ILF2, SF3B2, PPM1G, PA2G4, HNRNPA3, LRRC59, SMC4, ACTR2, C1QBP, SFPQ, RTCB, DNAJA3, RPL7A, SMARCC2, POLR2A, NCAPG2, AP3D1, SRSF9, HNRNPUL1, RABL6, TBL2
Column: 18_2026_6281_MOESM1_ESM.pdf-11-Gene_names

Genes (57): NEFL, MYL6, RFC4, SMARCD1, AP2A2, WDR5, MYL6B, ARPC3, PARP1, HNRNPH2, NACA, PRPF6, RAB21, PUF60, MYO18A, KTN1, MED12, DPF2, WDR82, DDX5, TECR, PRPF8, GEMIN5, EIF2B3, SMARCD2, LSM12, RPL18A, PLCB1, EFTUD2, ACLY, PABPC4, CTTN, SLC25A11, TBL1XR1, CCAR2, ESF1, RPS2, RFC1, RFC3, RPL11, DDX6, SRSF1, DNAJB6, PHB2, SCFD1, PTPN13, ABCF1, WDR77, RPL23, SRSF7, MED14, TGS1, HDAC2, RUVBL1, SON, STAU1, IGF2BP3
Column: 18_2026_6281_MOESM1_ESM.pdf-12-Gene_names

Genes (53): PHB1, NKRF, KHDRBS1, SERBP1, NUCLEOLIN, MED4, AIDA, RPSA, DGKE, ABT1, HNRNPH1, AGK, MRPS9, CKAP5, ABCD3, PPIA, FRG1, THRAP3, PTBP1, LIMA1, DDX52, SNRNP200, ATP5PO, RPL7, RPS11, SMAD2, HNRNPF, LYAR, RPL13A, CHD1L, RFC2, TOP2B, EIF5B, RPS16, CPNE3, PABPC1, WDR12, HLTF, SEC22B, RPL12, KIDINS220, MTREX, SMARCB1, SF3B3, RPL14, UTP14A, POLR2E, RPS24, DDX17, ACTL6A, RPL13, C12orf43, MED27
Column: 18_2026_6281_MOESM1_ESM.pdf-13-Gene_names

Genes (58): SFSWAP, PDS5B, CHERP, SF1, AP3M1, MED1, NEMF, EHD4, NGDN, PHF2, PDCD11, CMAS, PCMT1, RPL22, RPS6, SRP68, LUC7L3, UPF2, KIN, HIRA, RBBP7, HSD17B10, LUC7L2, HMGXB4, BYSL, NPM1, SF3B1, YBX3, MED20, RPLP2, NOP58, NAT10, LTN1, RBBP5, CHAF1A, UTP20, RPS3A, LBR, MRPS22, FEN1, RPS3, DAP3, RRBP1, POLDIP3, AK6, MPHOSPH8, YBX1, SF3A3, HS2ST1, REPS1, EIF2B4, BUB3, U2SURP, SMARCE1, ZFC3H1, ARID2, SEC62, MRPS18B
Column: 18_2026_6281_MOESM1_ESM.pdf-14-Gene_names

Genes (55): SNW1, IQGAP1, LIG3, YTHDF2, MCM5, CBX3, STK39, RBM14, IGF2BP2, HEATR1, KNOP1, SRP14, ZNF207, AP2A1, SNRPA1, CEBPZ, CFAP20, PRAF2, RTRAF, RPL3, IFIT5, ATRX, SGPL1, RAB11FIP1, THOC6, CCDC47, KRR1, MGST1, URB1, RPS7, FXR1, EIF2S1, PRPF4, TCOF1, SNRNP40, RPS8, DNAJC1, NMD3, SND1, SRP54, DARS1, RBBP4, HNRNPC, FMR1, MRPS31, NDUFV2, RARS1, RPL4, IGF2BP1, GHITM, EIF4A3, NHP2, THOC2, MYBBP1A, IQCB1
Column: 18_2026_6281_MOESM1_ESM.pdf-15-Gene_names

Genes (60): MRPS27, DRG1, FASTKD2, TRMT10C, TMA16, AP2M1, UPF3B, PPIB, PIP4K2B, ABLIM1, B3GAT3, DYNC2I2, MRPS7, ZC3H4, CAAP1, RBM8A, YY1, FARSB, GPATCH4, BBX, POLR1F, RPL27A, PGRMC1, THOC7, RRP12, IQGAP2, CHD4, DHX15, PTCD3, BRD9, PIP5K1A, PHF6, MYCBP2, NCKAP1, H1-4, PLCB4, RBM17, CDK9, XRCC6, TAF2, RAB18, RIOK1, PAK1IP1, RBM25, PBRM1, ATP5F1C, RAPH1, SF3B6, MED21, TCERG1, AFF4, MED23, GRWD1, GNL3, RPS15A, MRPS26, RPS20, PARD3, PRMT5, USP16
Column: 18_2026_6281_MOESM1_ESM.pdf-16-Gene_names

Genes (49): RPP30, UTP15, ACIN1, LSM14A, NOC3L, DHX37, PLRG1, SLU7, GTF2H4, RBM39, NOP56, RPAP2, DDX47, THOC1, DKC1, POLD3, RPS17, SDHA, AP3B1, HDGFL2, UTP6, CSNK2B, RPL30, CPSF6, SUPT16H, MED26, EXD2, EIF2S2, RALY, BCR, ABI1, SSRP1, AP2B1, RPL9, PRP4K, ZC3H18, TOP1, CABIN1, RPL6, PRPF19, SRSF11, SDF2, DDX21, PLGRKT, G3BP2, METAP2, RPL10A, SPOUT1, TEX10
Column: 18_2026_6281_MOESM1_ESM.pdf-17-Gene_names

Genes (61): TAF8, DDX18, MED30, AKAP8L, H4C1, PSTPIP2, ABCB7, NVL, RBMX2, TXLNA, RAB14, HSD17B11, SREK1, LRRC47, TFAM, AP3S1, SSBP1, MED28, GUF1, SNRNP70, BAIAP2L1, RTF1, MED19, ARHGAP10, GATAD2B, PPIL3, CHD1, UBN1, WDR48, GTF2H1, RPS25, LRRC40, TPM3, SRRM2, RAF1, GRK6, BAIAP2, NRDE2, RPS9, TFIP11, JAK1, MYO9B, PINX1, ARL6IP5, LRRFIP2, DEK, PPIL4, RALBP1, MLLT1, DDX49, PARP2, TAF4, SRP72, G3BP1, RPS19, TAGLN2, TBC1D10B, BRD4, RPP38, POLR2H, PRDX3
Column: 18_2026_6281_MOESM1_ESM.pdf-18-Gene_names

Genes (55): NAF1, ILF3, KLHDC4, AKAP17A, BMP2K, SNRPD3, COIL, CHD7, BRD7, PRPF40A, FIP1L1, ELOA, MED17, RBM22, RBFA, NUMB, RPL23A, EIF2AK2, RNPS1, ACTR5, MRPS34, ELL, BACC1, RSBN1, SRRM1, GNL2, SAFB, BAG2, SRPK2, NCBP1, CXXC1, MRPS11, UTP4, BAZ1A, ZCCHC3, RPL10, RPL8, SDAD1, RAB11FIP2, RER1, BCLAF1, NAA40, LTV1, EPB41L5, PACC1, RSBN1L, BMS1, MRPS15, RAB5A, ZC3H14, SYNCRIP, RPL36, AP3S2, WBP1, MRPS35
Column: 18_2026_6281_MOESM1_ESM.pdf-19-Gene_names

Genes (49): GTPBP4, ARPC5, MRPS25, WDR3, MRPS23, PUM3, CBX5, XRCC5, MGST3, RPL24, PES1, RPS23, MED7, NAA15, REXO4, HBS1L, RRP9, MAGOHB, DDX41, MED8, MRPS28, MRPS5, RPL19, FBL, DDX55, UBN2, RPL18, SRGAP2, RPL28, RPL27, GAR1, FTSJ3, KARS1, MTDH, SRPK1, GADD45GIP1, BCAS2, RSL1D1, CEP350, AKAP13, CHAF1B, RPL15, AP2S1, BOP1, NUDT21, ALG6, PAXBP1, MRPS10, CDC5L
Column: 18_2026_6281_MOESM1_ESM.pdf-20-Gene_names

Paper: PMC13572348
